Gene lists read by software from the paper's tables and supplementary files (Rummagene). Names were converted to human gene symbols, whatever the organism studied; row order is not kept.

Genes (9): AGTR2, DRD4, TNFRSF11A, MC5R, CNR2, GLRA2, VIPR1, MC3R, PDE11A
Column: 13321_2023_735_MOESM2_ESM.xlsx-Sheet1-Gene_name
Caption: listed by TTD and two by Open Targets as clinical trial targets (Additional file **2**)  Additional file 2. Target classification of highest scoring undrugged proteins

Paper: PMC10354961
